Paper: PMC8964777
Source: Rummagene, which extracts columns of genes from supplementary tables. Genes are given as human symbols even where the study used another organism, and not in the table's order.

Column: Table3.xlsx-Sheet1-Common
Caption: Click here for additional data file
Genes (122): ACE, ADK, ADORA1, ADORA2A, ADORA3, ADRA1A, ADRA1D, ADRA2A, ADRA2B, ADRA2C, AGTR1, AGTR2, AKR1B1, ALOX5AP, AR, ATP1A1, AURKA, AURKB, AXL, BACE1, BCL2L1, BIRC3, CASP1, CASP3, CASP7, CASP8, CDK1, CDK4, CHRM1, CHRM2, CHRM3, CHRM4, CHRM5, CYP2D6, DRD1, DRD3, ECE1, EGFR, EIF4A1, EPHX2, F10, F2, F3, F7, FCER2, FGF1, FGF2, FKBP1A, FOLH1, GBA2, GPR34, GRB2, GRM2, HPSE, HRAS, HSD11B1, HSD11B2, HSP90AA1, HTR1B, HTR2B, HTR2C, HTR6, IL2, IMPDH1, IMPDH2, INSR, ITGA2B, ITGA4, ITGAV, ITGB1, ITGB5, KMT5A, LGALS3, LGALS4, LGALS8, LTB4R, MAP2K1, MERTK, MET, MGMT, MME, MMP1, MMP10, MMP12, MMP13, MMP14, MMP2, MMP3, MMP8, MMP9, MTOR, OPRD1, P2RY12, PDE5A, PIK3CA, PIK3CG, PPARA, PPARG, PPP1CA, PPP5C, PSEN2, PTAFR, PTGFR, PTPN1, PTPN22, PTPRA, REN, RORC, S1PR1, SF3B3, SLC28A2, SLC5A1, SLC5A2, SRC, STAT3, SYK, TACR2, TK2, TOP1, TYMS, TYRO3, VEGFA

Column: Table3.xlsx-Sheet1-name
Caption: Click here for additional data file
Genes (6): F7, ITGA4, ITGAV, ITGB3, ITGB6, PSENEN
